Source: Rummagene, which extracts columns of genes from supplementary tables. Genes are given as human symbols even where the study used another organism, and not in the table's order.

Genes (5): ACTA2, CSHL1, IL6, POSTN, TNC
Column: 41467_2020_18919_MOESM7_ESM.xlsx-Fig_3a-Unnamed_0; 41467_2020_18919_MOESM7_ESM.xlsx-Fig_3a-Unnamed_8; 41467_2020_18919_MOESM7_ESM.xlsx-Extended_data_Fig_2a-Unnamed_0; 41467_2020_18919_MOESM7_ESM.xlsx-Extended_data_Fig_2a-Unnamed_11

Genes (6): ACTA2, HES1, IL6, NOTCH1, POSTN, TNC
Column: 41467_2020_18919_MOESM7_ESM.xlsx-Fig_3c-Unnamed_1

Genes (7): ACTA2, CSHL1, HES1, IL6, NOTCH1, POSTN, TNC
Column: 41467_2020_18919_MOESM7_ESM.xlsx-Extended_data_Fig_2b-Unnamed_1

Genes (10): ASPSCR1, DMBT1, ERCC2, FGFR3, GATA2, MLLT1, MN1, NOTCH1, PRDM16, RXRA
Column: 41467_2020_18919_MOESM4_ESM.xlsx-CAF9-Unnamed_9
Caption: premalignant and malignant skin squamous cell carcinoma (SCC) lesions are characterized by increased genomic instability**1**  Supplementary Data 1

Paper: PMC7550609
